Gene lists read by software from the paper's tables and supplementary files (Rummagene). Names were converted to human gene symbols, whatever the organism studied; row order is not kept.

Genes (29): CCN4, COL10A1, COL11A1, COL17A1, CX3CL1, DMD, EGFR, EPHB1, FAT2, FMO2, FN1, GRIA4, HSD17B6, IBSP, INHBA, IQGAP3, KIF4A, MAMDC2, MMP11, MYH11, NDRG2, NEK2, PLK1, PLPP4, SAMD5, SFRP1, SYNM, TPX2, UBE2C
Column: ol-14-06-7880.nxml--A_Top_15_upregulated_genes
Caption: significantly downregulated gene. The top 15 significantly upregulated and downregulated genes are listed in **Table I**  Differentially expressed genes in luminal B2 breast cancerGene symbolMMP11COL10A1NEK2COL11A1PPAPDC1AINHBAKIF4AUBE2CWISP1FN1IBSPPLK1TPX2IQGAP3HSD17B6B, Top 15 downregulated genesDMDSYNMFMO2SFRP1MYH11COL17A1FAT2EGFRCX3CL1SAMD5NDRG2GRIA4EPHB1MAMDC2

Paper: PMC5727610
